Gene lists read by software from the paper's tables and supplementary files (Rummagene). Names were converted to human gene symbols, whatever the organism studied; row order is not kept.

Genes (18): AKT1, ALK, BRAF, EGFR, ERBB2, FGFR1, FGFR2, HRAS, KRAS, MET, NRAS, NTRK1, NTRK2, NTRK3, PIK3CA, RET, ROS1, TSC1
Column: fonc-14-1467722.nxml-Table_1-Gene; fonc-14-1467722.nxml-Table_2-Gene

Paper: PMC11688600
